Paper: PMC11849219 (part 1 of 4)
Source: Rummagene, which extracts columns of genes from supplementary tables. Genes are given as human symbols even where the study used another organism, and not in the table's order.

Column: 13046_2025_3323_MOESM1_ESM.pdf-15-LAMA3
Genes (34): ANXA3, ARHGEF5, CAPN1, CDH1, CDS1, CST6, CYP4F11, DDR1, F11R, F3, GPRC5A, IL18, IRF6, ITGB4, JUP, KLK8, KRT13, KRT6A, LSR, MARVELD3, NHSL3, PKP3, PRRG4, S100A14, S100A2, SCEL, SH2D3A, SLPI, SPINT1, TBC1D2, TINAGL1, TMC4, TMEM40, WNT7B

Column: 13046_2025_3323_MOESM1_ESM.pdf-16-RIPK4
Genes (34): AP1M2, CLDN1, CLDN4, CNKSR1, CTNND1, CXCL16, DMKN, DSG2, DSP, ELMO3, EPCAM, EPS8L2, ESRP2, GPC1, ITGA2, KIAA1671, KLC3, KRT19, KRT80, LAD1, MISP, PERP, PPP1R14C, PROSER2, PRSS8, PTGES, RAB25, SAP30, SLC47A2, SPINT2, SPRR1B, TP63, TPD52L1, ZBED2

Column: 13046_2025_3323_MOESM1_ESM.pdf-17-MUC16
Genes (35): AKR1C2, ALDH3A1, CLMB, DSC2, EPPK1, ESRP1, FAT2, FOS, FOXQ1, GBP6, GRHL2, HS3ST1, ITPKC, KCNK1, KLK5, KLK7, KRT4, KRT5, KRT8, LIX1L, LTBR, OVOL2, P2RY2, PAK6, PEX13, PLEKHO1, PRSS16, PTHLH, RNASE7, RXRA, SDC4, SLC52A1, SUGP2, TGFA, WNT7A

Column: 13046_2025_3323_MOESM1_ESM.pdf-18-CCDC28B
Genes (35): ADGRF4, AHNAK2, ANO1, ANXA1, AP1M1, AP1S2, BLCAP, CTDSPL, CTTN, EID2B, FAM216A, HERPUD2, ITGA6, MARVELD2, MCU, MYO5B, NREP, PLEKHA1, PLPP2, PRR15, PRRG2, RBM10, RBM47, SHROOM3, SLC2A1, SLC35B4, SLC44A3, ST14, ST6GALNAC2, STARD9, TMOD3, TNFRSF12A, WDR7, YAP1, ZNF185

Column: 13046_2025_3323_MOESM1_ESM.pdf-19-MICAL1
Genes (35): AVPI1, B3GNT3, BTC, C1QTNF6, C9orf40, CHMP3, CLIP4, DUOX1, EDN1, EGR1, FOSL2, FTH1, GJB6, IGFBP3, JUNB, LDAF1, LRRC8E, MAPK13, MICALL1, MMP28, MROH6, PCNT, PKP2, PLAAT3, PSEN1, PTGFRN, RIN2, S100A11, SEMA4B, SLC9B2, TLR3, TMEM125, TOP6BL, VAMP8, ZBTB4

Column: 13046_2025_3323_MOESM1_ESM.pdf-20-AKR1B10P1
Genes (35): AKR1B10, ALPP, AMOTL2, ANXA2, ATP8B2, CDCP1, DOT1L, DYNC1LI1, EHF, FANK1, FRK, G6PD, GJB2, GPX2, HES1, HSBP1L1, IER3, IFFO1, KRT7, LPIN3, MCM3AP, MET, MYL12B, NFE2L2, PHLDB2, PROM2, SCNN1A, SHANK2, SIK1, SPTLC1, STX19, SYNE3, TSPAN15, TSPAN6, TUBA1A

Column: 13046_2025_3323_MOESM1_ESM.pdf-21-HCFC2
Genes (35): AKR1C1, AP1S3, ARHGEF16, ATP6V1B2, CEP170, CYP24A1, DCP1B, DDX39A, DNAJB1, EIF2B3, FGD6, FHIP1A, GCLC, GRHL1, HAS3, HOOK2, ITCH, ITPRIPL2, LPIN1, LYRM7, MIEF2, MINK1, MYO1B, PMEPA1, RNF149, SACS, SLC43A1, SOBP, SPRR3, TERF2IP, TGIF1, TMX4, TSHZ1, ZNF428, ZNF775

Column: 13046_2025_3323_MOESM1_ESM.pdf-22-MAPRE2
Genes (24): ADORA2B, C4orf46, FUT3, FZD6, GALNT12, HIBADH, LRRC8A, MICALL2, MPZL3, MUC4, NIBAN2, PBRM1, PDZK1IP1, PHLDA3, PLEKHG6, POLR3GL, PPIP5K2, RBMS2, S100A10, S100P, THBS1, TMEM184A, ZDHHC12, ZSCAN31

Column: 13046_2025_3323_MOESM1_ESM.pdf-23-TCF4
Genes (10): CSTA, CYP4F3, EPHA2, LRG1, LSS, MAP3K3, MON1A, PXK, SMAP2, TNFAIP1

Column: 13046_2025_3323_MOESM1_ESM.pdf-24-ATXN7L2
Genes (31): ACE2, AGPAT2, ARHGEF28, BEX1, CNPY4, CNRIP1, DTX2, EMP3, EPN3, EPS15L1, EVPL, FOXC1, IL1A, MGST2, MTMR9, PAIP2, PAQR7, PDXK, RAB5IF, RHPN2, SMPDL3B, SPRR1A, SV2A, TJP1, TMEM131L, TMSB15B, USP40, WNT10A, ZCCHC18, ZDHHC7, ZEB2

Column: 13046_2025_3323_MOESM1_ESM.pdf-26-AGPAT6
Genes (34): ADK, AMPD2, B3GNT5, CAV1, CCN1, CD46, DAB2IP, DOK7, DTNBP1, ERMP1, GRHL3, IP6K1, JAM3, KIF1C, LIPH, LRP11, NECTIN1, PLS1, PPIC, RAB33A, RASA3, RCE1, RND3, S100A8, SCFD2, SH3D19, SLC7A5, SOWAHB, TGM1, TMEM54, TMX3, TOP2B, ZBTB17, ZFP82

Column: 13046_2025_3323_MOESM1_ESM.pdf-27-TNRC6C
Genes (35): ABLIM1, ADGRG1, ARHGEF6, BAG3, CEP85L, CMIP, CREG2, DCK, DENND4B, DLG4, DOCK10, DOCK11, DOCK9, FGFR3, FOXN3, GMEB1, KLF4, MID2, MYO1E, NOAZFP, PARD6B, PGBD1, PIP4K2C, PLAAT2, RNF141, SERPINB1, SMURF1, SNX33, SRSF10, SUGP1, TATDN2, TNFRSF1A, TTC9, TXNDC15, ZNF546

Column: 13046_2025_3323_MOESM1_ESM.pdf-28-ZNF275
Genes (18): ADAM9, AGR2, ANKRD22, ARAP1, BMAL2, DNAJC12, EPAS1, FGD4, FOSB, LY6K, NXN, PIP4P2, PKP1, PLD2, PLS3, PTPRU, SHQ1, SLC39A1

Column: 13046_2025_3323_MOESM1_ESM.pdf-30-Unnamed_0
Genes (10): ATF3, CXCL8, DUSP1, DUSP8, ERN1, IL24, MMP28, PTX3, STC2, TNFAIP3

Column: 13046_2025_3323_MOESM1_ESM.pdf-31-Unnamed_0
Genes (12): AKAP12, ARHGEF2, BIRC3, CDKN2B, DDIT3, ERRFI1, GDF15, KLF6, LURAP1L, PCNA, PPP1R15A, SESN2

Column: 13046_2025_3323_MOESM1_ESM.pdf-32-Unnamed_0
Genes (11): CARS1, CLK1, ELL2, HBEGF, IL1A, KIF21B, KLF5, KRT14, MICAL2, SPRY4, TSC22D3

Column: 13046_2025_3323_MOESM1_ESM.pdf-33-Unnamed_0
Genes (12): ABL2, CREB5, CXCL2, ETS1, GADD45A, H2AX, KRT80, LIMA1, RGS3, SLC9A1, TOP1, TRIB3

Column: 13046_2025_3323_MOESM1_ESM.pdf-34-Unnamed_0
Genes (12): CEBPG, FOSL2, GTPBP2, IFRD1, INTS6, KIAA0040, KLF4, NFIL3, RNF19A, SNAI2, TRIML2, VEGFA

Column: 13046_2025_3323_MOESM1_ESM.pdf-35-Unnamed_0
Genes (12): CHAC1, HAS3, ICAM1, INHBE, LAMP3, MAP1B, OASL, PABPC1L, PLAU, PNRC1, PRDX1, SLC38A2

Column: 13046_2025_3323_MOESM1_ESM.pdf-36-Unnamed_0
Genes (12): AMOTL2, CLDN1, FEN1, GSK3B, HMGN2, HPDL, KDM6B, MINDY2, MXD1, NR1D1, PDE4D, TRIM25

Column: 13046_2025_3323_MOESM1_ESM.pdf-37-Unnamed_0
Genes (12): CAMSAP2, CDKN1A, E2F7, FAM13B, GRPEL2, HES2, HSPA6, KANSL1, NFE2L2, NIBAN1, UNC5B, USP53

Column: 13046_2025_3323_MOESM1_ESM.pdf-38-Unnamed_0
Genes (13): AARS1, ANKRD11, ARL14EPL, BCAR3, CTH, CYRIB, FAM111B, GPC1, HERPUD1, MARCKS, PHLDB2, QKI, RASSF10

Column: 13046_2025_3323_MOESM1_ESM.pdf-39-Unnamed_0
Genes (12): ATG12, EFNB2, GRB10, ID1, KDM2A, KLF3, KLF7, MAFF, PPP2R5B, RUNX1, SIAH2, TSLP

Column: 13046_2025_3323_MOESM1_ESM.pdf-40-Unnamed_0
Genes (12): ADM2, BTG1, HK2, MIDEAS, MT1E, OCLN, PAQR4, RRM2, SAMD4A, SCEL, SLC7A11, ZBTB10

Column: 13046_2025_3323_MOESM1_ESM.pdf-41-Unnamed_0
Genes (12): ABCG1, AKR1C2, HMGB3, KDM3A, PIP5K1A, PSPH, PTPN14, SLC30A1, ULK1, WAC, WIPF2, WSB1

Column: 13046_2025_3323_MOESM1_ESM.pdf-42-Unnamed_0
Genes (12): BEST1, CCSER2, E2F1, GFPT1, GM2A, KMT5B, LRATD2, NEDD4L, NTN4, PTPDC1, SPOP, TES

Column: 13046_2025_3323_MOESM1_ESM.pdf-43-Unnamed_0
Genes (12): ASF1B, CDCA4, DDX60, DLG1, GSE1, MBD6, MCL1, NHS, PPP1R3B, SULT1A1, TNC, TSC22D2

Column: 13046_2025_3323_MOESM1_ESM.pdf-44-Unnamed_0
Genes (10): CHN1, CLIP4, DNAJB1, IFIT1, IL6R, KPNA4, LPCAT1, RHOB, SRGAP1, TUBA1B

Column: 13046_2025_3323_MOESM1_ESM.pdf-45-Unnamed_0
Genes (12): CEMIP, DYNC2I2, EGLN1, GPX3, LARP6, MCM5, NEDD4, POGZ, PPP1R15B, SEC24A, SYT7, ZCCHC8

Column: 13046_2025_3323_MOESM1_ESM.pdf-46-Unnamed_0
Genes (12): ANKRD50, CDV3, CHN1, EHF, IFIT3, LPIN1, LYPD3, MIA2, NAV1, RANBP1, SLC7A1, STK40

Column: 13046_2025_3323_MOESM1_ESM.pdf-47-Unnamed_0
Genes (12): BACH1, BRD4, CHD2, CLCN3, CREBRF, IGF2BP2, ITPRIP, JMY, MTHFD2, RBMS2, SLFN5, TUBB

Column: 13046_2025_3323_MOESM1_ESM.pdf-48-Unnamed_0
Genes (11): CDC25A, EIF1, ETV5, FOXO3, HS3ST1, JMJD1C, LMNB1, MCM4, SLC22A15, SLC38A1, ZNF697

Column: 13046_2025_3323_MOESM1_ESM.pdf-49-Unnamed_0
Genes (11): BLZF1, EPPK1, HIPK3, KDM5B, KIF20A, RIT1, RSRC2, SKP2, SOCS7, TNFRSF21, ZFAND3

Column: 13046_2025_3323_MOESM1_ESM.pdf-50-Unnamed_0
Genes (11): AKR1C1, CBX4, GPRC5A, KDM7A, N4BP3, OGT, PRDM1, SIGMAR1, SLBP, TMEM40, XPOT

Column: 13046_2025_3323_MOESM1_ESM.pdf-51-Unnamed_0
Genes (12): CHIC2, DAPP1, DUSP14, DUT, E2F2, EPC2, GUCD1, MALT1, PPP1R9A, SHOC1, SLC2A3, UAP1

Column: 13046_2025_3323_MOESM1_ESM.pdf-52-Unnamed_0
Genes (10): CHPF, EGFR, IL20RB, IRF2BP2, MCM3, NCOA7, POFUT4, SH3BP4, TAB2, TGFBR2

Column: 13046_2025_3323_MOESM1_ESM.pdf-53-Unnamed_0
Genes (12): CDCA3, HAPSTR1, HSPA1B, NRG1, ORC1, PREPL, PTGS2, SPAG1, TELO2, TGFA, TUBB4B, WWC1

Column: 13046_2025_3323_MOESM1_ESM.pdf-54-Unnamed_0
Genes (12): BEX2, CDK17, CHMP4C, CREBBP, GOT1, HSPA1A, RBM14, RIMKLB, SGMS1, STK24, ZFP36L1, ZNF217

Column: 13046_2025_3323_MOESM1_ESM.pdf-55-Unnamed_0
Genes (12): AP1S1, ARHGEF2, CHN1, ESRP1, FOSL1, FOXQ1, GPR153, IARS1, IGF2R, MFSD2A, SPRYD4, TM4SF1

Column: 13046_2025_3323_MOESM1_ESM.pdf-56-Unnamed_0
Genes (11): ASB1, BMAL1, CEP85, DSN1, ICMT, KREMEN1, LMO4, MCM6, SLC12A4, WDR26, ZFP36

Column: 13046_2025_3323_MOESM1_ESM.pdf-57-Unnamed_0
Genes (12): BCL2L1, CCNF, CLGN, EFNA1, EPSTI1, HERC5, JDP2, LGR4, SACK1B, SPC24, SYNRG, TARS1

Column: 13046_2025_3323_MOESM1_ESM.pdf-58-Unnamed_0
Genes (12): ALDH1B1, CCHCR1, EP300, ERBIN, FUT1, GPT2, NFKB1, OXSR1, PRPF38B, SKIL, STMN1, TEAD1

Column: 13046_2025_3323_MOESM1_ESM.pdf-59-Unnamed_0
Genes (12): CBX2, CDC42SE1, CLSPN, CMTR2, DTL, HIVEP2, IL6ST, IMPDH1, PPP4R3A, TPBG, UBE2Z, UPP1

Column: 13046_2025_3323_MOESM1_ESM.pdf-60-Unnamed_0
Genes (12): ARID4B, FOS, FOSB, LRIF1, MBNL2, PRKAB2, QPCTL, RESF1, S1PR5, SEMA6A, TRPM4, ZNF367

Column: 13046_2025_3323_MOESM1_ESM.pdf-61-Unnamed_0
Genes (12): ANXA3, CSNK1G3, F2RL1, FERMT2, ISG15, JMJD6, KLF10, LMO7, SYTL3, UHRF1, VEZF1, XDH

Column: 13046_2025_3323_MOESM1_ESM.pdf-62-Unnamed_0
Genes (11): BIRC2, FOXC1, FRMD4B, HSPA9, KIFC1, PATJ, PLIN2, RNASE7, SYS1, TTBK2, YY1AP1

Column: 13046_2025_3323_MOESM1_ESM.pdf-63-Unnamed_0
Genes (12): AHNAK2, AJUBA, BBC3, CDCA7, FYN, IL32, KRT13, MAT2A, NFE2L1, PCDH7, RNMT, UNG

Column: 13046_2025_3323_MOESM1_ESM.pdf-64-Unnamed_0
Genes (12): BRAF, CDC42EP1, FAM53C, FERMT3, GOSR1, INPP4B, MVP, PPP2R2A, SPATS2, TJP1, TMEM154, VCP

Column: 13046_2025_3323_MOESM1_ESM.pdf-65-Unnamed_0
Genes (12): ARID1A, AVPI1, BNIP3, BNIP3L, CSTF3, EGLN3, GPR157, LAMB3, MPZL3, RAB10, RMI2, TRIB1

Column: 13046_2025_3323_MOESM1_ESM.pdf-66-Unnamed_0
Genes (12): ADAMTS1, ASNS, AXL, BCAT1, BCL10, CDC45, CDCP1, GPATCH8, IL1RAP, MYORG, SLC29A1, ZNF488

Column: 13046_2025_3323_MOESM1_ESM.pdf-67-Unnamed_0
Genes (12): AFF4, AKNA, ALDH1A3, DDX11, HSPA13, KCNN4, LRP8, SCAF8, SLC1A4, SNN, SPHK1, SPRED2

Column: 13046_2025_3323_MOESM1_ESM.pdf-68-Unnamed_0
Genes (12): GINS1, GPX2, MARK3, NHERF1, P4HA1, POLD1, SLC6A9, SNRNP25, TFE3, ZDHHC12, ZFAND1, ZSWIM6

Column: 13046_2025_3323_MOESM1_ESM.pdf-69-Unnamed_0
Genes (12): APBB2, ATF2, ATP2B1, ATXN2, CCNE1, CTSC, IFI44, LSS, MED1, PMEPA1, TBC1D20, TTC17

Column: 13046_2025_3323_MOESM1_ESM.pdf-70-Unnamed_0
Genes (12): ARL5B, DAG1, INSIG2, KLHDC7B, N4BP2L2, PKMYT1, RBCK1, RBM22, SSH1, TOM1L1, UBE2T, WASL

Column: 13046_2025_3323_MOESM1_ESM.pdf-71-Unnamed_0
Genes (12): AOPEP, CHEK2, CWC22, FKBP4, KMT2C, MSN, NAMPT, NR3C1, RAB3GAP1, SETD5, SLC25A1, TUBA4A

Column: 13046_2025_3323_MOESM1_ESM.pdf-72-Unnamed_0
Genes (12): ADNP, ASS1, CBX6, DSG3, GEMIN4, HES4, KMT2E, LATS2, RNF185, RYBP, RYK, VIM

Column: 13046_2025_3323_MOESM1_ESM.pdf-73-Unnamed_0
Genes (12): AGO2, MSH6, PDK1, PDPN, PLCXD2, PYCR3, RND3, RPP25, SNX24, SPIRE1, TBL1X, THSD4

Column: 13046_2025_3323_MOESM1_ESM.pdf-74-Unnamed_0
Genes (11): HSPA5, PDGFA, PFKFB3, PLOD2, PRKCE, RELA, RREB1, SERPINB8, STK32A, TACSTD2, TICRR

Column: 13046_2025_3323_MOESM1_ESM.pdf-75-Unnamed_0
Genes (10): DHCR24, ITGA5, JUN, OR51B5, PICALM, PSAT1, RBM39, RIOK3, SHCBP1, SLMAP

Column: 13046_2025_3323_MOESM1_ESM.pdf-76-Unnamed_0
Genes (12): CDK2AP1, CTBP2, CXCL1, FOXK2, GGNBP2, H1-0, MCM2, MYBL2, NR1D2, RBAK, SH2D5, SH3BP2

Column: 13046_2025_3323_MOESM1_ESM.pdf-77-Unnamed_0
Genes (12): DCTN4, DNAH11, H3-3A, KRT15, MDM4, NFKBIA, PTPN12, RFC4, TET3, THAP1, XPR1, ZNF292

Column: 13046_2025_3323_MOESM1_ESM.pdf-78-Unnamed_0
Genes (12): AGRN, ANKLE2, CDC20, CREB1, FBXO11, HES1, LARS1, LRRC3, MED13L, MLLT10, PTGES, SIVA1

Column: 13046_2025_3323_MOESM1_ESM.pdf-79-Unnamed_0
Genes (12): CALM1, CASP4, EDN1, GJB3, JAG1, OSBP2, PNP, SH2D3A, TET2, THBS1, YTHDC1, ZMYND19

Column: 13046_2025_3323_MOESM1_ESM.pdf-80-Unnamed_0
Genes (12): COX19, DDX52, DOC2B, DUSP5, EVA1C, GPBP1, HDAC1, MAD2L1, RTL10, SPAG5, TSC22D1, UNC13D

Column: 13046_2025_3323_MOESM1_ESM.pdf-81-Unnamed_0
Genes (12): CPEB4, EPHA2, KPNB1, MAP3K6, MRPS34, PLEKHG2, RCOR1, SRM, TGFB2, TUFT1, USP25, WDR90

Column: 13046_2025_3323_MOESM1_ESM.pdf-82-Unnamed_0
Genes (12): CCNB1IP1, CCNJL, CD24, INTS3, LRCH3, MEF2D, MOB3A, PIF1, PRAG1, PRXL2A, TXNL4B, ZBTB38

Column: 13046_2025_3323_MOESM1_ESM.pdf-83-Unnamed_0
Genes (11): ADRB2, AHR, AKIRIN1, DCBLD2, GADD45B, GPR87, NASP, NOL6, PATL1, PGF, SLC1A5

Column: 13046_2025_3323_MOESM1_ESM.pdf-84-Unnamed_0
Genes (12): CCNA2, DGCR6L, FBXL3, FBXO28, ITSN2, IZUMO1, PCYOX1, PIGA, PLEKHA6, SH3BGRL, TAOK1, TK1

Column: 13046_2025_3323_MOESM1_ESM.pdf-85-Unnamed_0
Genes (12): BHLHE40, FABP5, JUND, LIPG, LRRC49, MCM10, MLEC, PARP8, PON2, SMG7, TMEM129, WDFY3

Column: 13046_2025_3323_MOESM1_ESM.pdf-86-Unnamed_0
Genes (12): ANKRD12, ARG2, CAMKK1, CBR1, CSRP1, DNAJC7, DUSP3, FKBP9, IL31RA, SLC35F6, USP47, WDR48

Column: 13046_2025_3323_MOESM1_ESM.pdf-87-Unnamed_0
Genes (12): ATP8B2, BRPF3, ENDOD1, ESPL1, FGFR3, FUT3, HSPA8, NBL1, PGP, TMEM201, UFM1, XYLT2

Column: 13046_2025_3323_MOESM1_ESM.pdf-88-Unnamed_0
Genes (12): ACP7, CENPX, CHAF1B, FAM107B, FAM193A, GAL, IFIT2, INCENP, JAK1, KDM6A, NOP56, PBK

Column: 13046_2025_3323_MOESM1_ESM.pdf-89-Unnamed_0
Genes (12): ARHGEF3, ATAD3B, CCL20, CLMP, DDIT4, KLHL29, KMT5A, LIF, LRRC45, MSL2, SNRPA1, SQOR

Column: 13046_2025_3323_MOESM1_ESM.pdf-90-Unnamed_0
Genes (11): CD276, CHTF18, CNST, COBL, IGSF3, RAB6A, RUSC2, SCYL2, SH3RF2, TCFL5, TTF2

Column: 13046_2025_3323_MOESM1_ESM.pdf-91-Unnamed_0
Genes (12): ARAP2, ARID3A, CD274, ECM1, GAS2L1, GTPBP3, ITCH, KIF22, NRM, PDP1, PSMB2, RASA1

Column: 13046_2025_3323_MOESM1_ESM.pdf-92-SLC2A4R
Genes (11): ARRDC3, BRI3BP, CLK4, INO80D, RNF144B, RPUSD1, SERINC1, SFN, STARD4, TACC3, TRIO

Column: 13046_2025_3323_MOESM1_ESM.pdf-93-Unnamed_0
Genes (12): AAK1, AKR7A2, ARFGEF3, ASB13, CASC3, CKAP4, FARP1, LIG1, MLX, PLK1, SMIM13, ZBTB7B

Column: 13046_2025_3323_MOESM1_ESM.pdf-94-Unnamed_0
Genes (12): CCM2, CCND3, CSNK2A1, EEF2K, FLRT1, HOXB9, METRN, RABGGTB, TJAP1, TMEM109, TONSL, UBAP1

Column: 13046_2025_3323_MOESM1_ESM.pdf-95-Unnamed_0
Genes (12): AP2B1, ATF1, MCM7, MGST1, PFKFB4, PSMD10, PTPA, PTTG1, RPS26, TIMELESS, UQCR10, WDR76

Column: 13046_2025_3323_MOESM1_ESM.pdf-96-Unnamed_0
Genes (12): CEBPB, ESPN, HSP90B1, LRCH1, MCFD2, NADK2, NMRAL1, REST, SMURF2, SRD5A1, WARS1, ZNF644

Column: 13046_2025_3323_MOESM1_ESM.pdf-97-Unnamed_0
Genes (12): ABCA12, CD59, DNAJB9, FGD4, GLS, GOSR2, PPM1E, RBBP4, TST, ULBP1, YDJC, YEATS2

Column: 13046_2025_3323_MOESM1_ESM.pdf-98-Unnamed_0
Genes (11): ATP13A2, CHORDC1, CSTA, GSR, MAFG, MFSD12, MIMS1, NT5DC2, NUP188, PFDN6, SH2B3

Column: 13046_2025_3323_MOESM1_ESM.pdf-99-Unnamed_0
Genes (12): ATXN2L, CDC42EP4, DESI2, EPRS1, FNIP1, HMGB2, KRT19, MICALL1, PEBP1, SERINC3, TCEA1, TNRC18

Column: 13046_2025_3323_MOESM1_ESM.pdf-100-Unnamed_0
Genes (12): ARHGDIB, CCDC47, KBTBD2, MLLT6, NIPA1, OSMR, PUM2, RPA1, RPS6KA4, SGPP2, SQSTM1, ZFYVE21

Column: 13046_2025_3323_MOESM1_ESM.pdf-101-Unnamed_0
Genes (11): ARID3B, ARMCX3, CTTNBP2, NLRP1, OXLD1, PTGS1, SAP30L, TNFRSF9, UFD1, ZNF518A, ZNRF3

Column: 13046_2025_3323_MOESM1_ESM.pdf-102-Unnamed_0
Genes (12): BRAT1, FGFR1OP2, FOXA2, IL6, MICALL2, NUP93, PCNX2, PROM2, PROSER1, TNFAIP2, TXNRD1, ZNF609

Column: 13046_2025_3323_MOESM1_ESM.pdf-103-Unnamed_0
Genes (12): ATP2C2, EIF4G3, GINS2, MSRB1, NECTIN4, PEAR1, PGPEP1, PPDPF, TLN2, TMEM39A, TSPAN3, USP32

Column: 13046_2025_3323_MOESM1_ESM.pdf-104-Unnamed_0
Genes (11): C3, DAB2IP, DCP1A, EPC1, FHOD1, FLAD1, HNRNPAB, NUP58, RBPJ, SEMA3C, ZNF12

Column: 13046_2025_3323_MOESM1_ESM.pdf-105-Unnamed_0
Genes (12): AHSA1, GBA2, NABP1, RAD51, RAD54L, RASEF, RECQL4, SELENOH, SGPL1, SPECC1, TEP1, WDR62

Column: 13046_2025_3323_MOESM1_ESM.pdf-106-Unnamed_0
Genes (12): ABI2, ADGRG1, CGGBP1, DMRT2, LSM3, MED13, NBR1, NUPR1, POLE2, RBM18, SUPT20H, TNIP1

Column: 13046_2025_3323_MOESM1_ESM.pdf-107-Unnamed_0
Genes (12): AKAP10, DMTF1, FYB1, GMNN, HBP1, HPS6, KLF12, PEA15, SF1, SNRPG, SYPL1, UROD

Column: 13046_2025_3323_MOESM1_ESM.pdf-108-Unnamed_0
Genes (12): AKR1C3, DCTPP1, DPF2, FBXO42, FNTA, IFI16, MYBBP1A, PCSK9, PRXL2B, TLK2, VPS26C, ZBTB43

Column: 13046_2025_3323_MOESM1_ESM.pdf-109-Unnamed_0
Genes (12): C11orf96, C1orf116, CD9, CEP120, KRT5, MUS81, NDUFB10, PASK, RNF24, SLC45A1, TEDC2, ZNF440

Column: 13046_2025_3323_MOESM1_ESM.pdf-110-Unnamed_0
Genes (11): CLSTN1, CROT, EML3, EVPL, IL11, KAT6A, KDM4A, MGLL, MKX, NCOA6, ZNF770

Column: 13046_2025_3323_MOESM1_ESM.pdf-111-Unnamed_0
Genes (12): AGAP1, ATP11A, C21orf58, DUSP16, FNBP1L, HR, NRN1, NUBP2, SLC12A8, TNKS2, WDR41, ZC3H12C

Column: 13046_2025_3323_MOESM1_ESM.pdf-112-Unnamed_0
Genes (12): APMAP, CST3, DOK7, HS6ST1, LMNB2, MT2A, RFX3, RIMOC1, RLF, TNFSF18, TUBE1, ZNF827

Column: 13046_2025_3323_MOESM1_ESM.pdf-113-Unnamed_0
Genes (12): ARHGEF7, CHN1, DYRK1A, FAM3C, FER, IGFBP6, LSM4, NETO2, PTMA, SOS1, SULT1E1, TTLL12

Column: 13046_2025_3323_MOESM1_ESM.pdf-114-Unnamed_0
Genes (12): ARHGAP1, CARD11, CCND2, CPEB2, CXCL3, ENTPD3, IMPA2, LY6E, P3H3, PPP1R13L, SELENOW, SIPA1L1

Column: 13046_2025_3323_MOESM1_ESM.pdf-115-Unnamed_0
Genes (12): CA9, CWC25, DONSON, FBXO25, MZF1, PHF21A, PLEKHG1, PPARGC1A, PTGER4, RASAL2, SGK1, SLC37A4

Column: 13046_2025_3323_MOESM1_ESM.pdf-116-Unnamed_0
Genes (12): CNOT2, DHTKD1, FHL2, NCAPD2, OSGIN2, PCDH1, PHGDH, SFXN2, SRSF1, TMEM41B, TSEN34, WNT7B

Column: 13046_2025_3323_MOESM1_ESM.pdf-117-Unnamed_0
Genes (11): BMP2, BRD1, CDCA8, CDK13, HIPK1, HJURP, MAPK12, NFATC2IP, PPM1F, SHB, STX3

Column: 13046_2025_3323_MOESM1_ESM.pdf-118-Unnamed_0
Genes (12): CDC73, DDX24, ECI2, FANCD2, FEM1C, MRPS12, OTULINL, RNF41, SLC16A14, SMIM15, TXNDC17, YARS1

Column: 13046_2025_3323_MOESM1_ESM.pdf-119-Unnamed_0
Genes (12): ANGPT4, ARL6IP1, CPNE8, DIS3, EME1, GCNT1, KREMEN2, PPT1, RAB5A, SACK1D, SNRPC, VEZT

Column: 13046_2025_3323_MOESM1_ESM.pdf-120-Unnamed_0
Genes (12): AKT3, BPTF, CCDC50, FEM1B, LARP1, MAPT, MAZ, NKX2-8, OAF, SCARB1, SHMT1, SHOC2

Column: 13046_2025_3323_MOESM1_ESM.pdf-121-Unnamed_0
Genes (12): ABHD17C, ABHD5, ARL14, HPGD, MMP15, NMNAT2, PRPS1, RASIP1, RCN2, RNF6, SH3BP1, TRAF1

Column: 13046_2025_3323_MOESM1_ESM.pdf-122-Unnamed_0
Genes (12): CLIP1, CYP2R1, FBLIM1, IRAK2, MXI1, PHB1, PLEKHH1, SPEN, TCF19, TRIM44, YBX1, ZNF641

Column: 13046_2025_3323_MOESM1_ESM.pdf-123-Unnamed_0
Genes (12): ACOT7, ACTG1, CLEC2L, EGR1, FOXM1, PTGFRN, RNF19B, SMG5, TGIF1, TRIM28, WNT9A, YTHDF3

Column: 13046_2025_3323_MOESM1_ESM.pdf-124-Unnamed_0
Genes (12): AFTPH, CALM3, CCNB1, DDR1, DOT1L, FLNB, HAGHL, NFKB2, SUPT16H, TBC1D9, TBL3, ZNF148

Column: 13046_2025_3323_MOESM1_ESM.pdf-125-Unnamed_0
Genes (12): ACAP3, BRSK2, CSRNP1, EPN2, IRS2, MAPK6, PIDD1, PRNP, PRPF3, SREK1, USP34, ZBTB21

Column: 13046_2025_3323_MOESM1_ESM.pdf-126-Unnamed_0
Genes (12): ACAP2, ADAM8, DYNC1LI2, GMEB2, GOLT1A, HYAL2, NLK, NRBF2, RAB31, SFPQ, VARS2, YPEL5

Column: 13046_2025_3323_MOESM1_ESM.pdf-127-Unnamed_0
Genes (12): AMDHD2, ANK2, ATAD2B, ATAD3A, DBF4, GNAI3, IL13RA2, LIG4, PMAIP1, RB1CC1, SPOPL, TGFBR1

Column: 13046_2025_3323_MOESM1_ESM.pdf-128-Unnamed_0
Genes (12): ADD2, CCDC61, CNOT1, CUX1, GOLGB1, HECTD4, HNRNPH1, HYOU1, LPP, RSBN1, RSRP1, STRN3

Column: 13046_2025_3323_MOESM1_ESM.pdf-129-Unnamed_0
Genes (12): ATXN1, IFT25, MDM2, MOGS, PSMA7, PTEN, SEC23A, SMAD7, YWHAQ, ZBTB1, ZFAND2A, ZKSCAN5

Column: 13046_2025_3323_MOESM1_ESM.pdf-130-Unnamed_0
Genes (12): ATF6, AURKB, CDT1, DTYMK, KLHL9, LYN, NDUFS5, PACSIN3, PPP1CB, SMARCD2, SPC25, TRIM8

Column: 13046_2025_3323_MOESM1_ESM.pdf-131-CDKN2AI
Genes (12): ATP6V1D, CMKLR2, ELF1, GNA13, LMNA, MYH14, NEURL1, OCA2, PANK3, SAC3D1, TOR1AIP2, WDR43

Column: 13046_2025_3323_MOESM1_ESM.pdf-132-Unnamed_0
Genes (12): ARFGAP2, COL4A1, FASN, INTS5, KLHL24, LATS1, MAOA, PGD, PTK7, SUMO2, XBP1, ZNF189

Column: 13046_2025_3323_MOESM1_ESM.pdf-133-Unnamed_0
Genes (12): COL4A2, DBI, FUBP1, GEMIN5, OSCAR, PITX1, POLR2A, PSMG4, SUOX, TNKS, UBE2H, ZBTB4

Column: 13046_2025_3323_MOESM1_ESM.pdf-134-Unnamed_0
Genes (12): BICD1, CDC50B, CDKN1B, FADS3, FIGNL1, FOXRED1, FRMD6, LAPTM4B, NAB2, STC1, TXN, YAP1

Column: 13046_2025_3323_MOESM1_ESM.pdf-135-Unnamed_0
Genes (12): BACH2, CDCA2, GAGE1, MRPL40, OAT, PARD6B, PIBF1, SPRED1, TEDC1, ZFX, ZNF664, ZXDC

Column: 13046_2025_3323_MOESM1_ESM.pdf-136-Unnamed_0
Genes (12): B3GNT5, C1QTNF6, DR1, DTX3L, ETF1, GTF2F2, LTBP4, MMP14, MTFMT, MTX3, TPRG1L, WWC2

Column: 13046_2025_3323_MOESM1_ESM.pdf-137-Unnamed_0
Genes (12): ARIH1, CLIC4, E2F8, JPT1, KPNA2, LETM1, LPCAT4, MPZL2, NGF, RSF1, SPRR2D, ST14

Column: 13046_2025_3323_MOESM1_ESM.pdf-138-Unnamed_0
Genes (11): CENPW, DCP2, GRB7, IRF7, KDM4C, KIF3B, LSM7, NRP2, POLR2F, PPM1B, STAT5A

Column: 13046_2025_3323_MOESM1_ESM.pdf-139-Unnamed_0
Genes (12): CBL, CDK1, CTSA, DLC1, KRT6A, PCLAF, PMPCA, POLE, SLC7A8, STRIP2, TMEM243, ZNF674

Column: 13046_2025_3323_MOESM1_ESM.pdf-140-Unnamed_0
Genes (12): B3GAT3, HCFC2, MRPL41, MSLN, MYADM, NSRP1, NUMB, PRIM1, SBF2, SKA2, SLC39A14, SNAPC4

Column: 13046_2025_3323_MOESM1_ESM.pdf-141-Unnamed_0
Genes (12): BCR, CDH1, COL7A1, CYB561A3, DNAJB4, GGA2, MEX3D, MIER1, NCS1, NTHL1, RBM33, SLC19A1

Column: 13046_2025_3323_MOESM1_ESM.pdf-142-Unnamed_0
Genes (12): CAMTA2, CPT2, DUSP6, EIF1B, FGF2, GTSE1, LFNG, MT-ND5, NCKAP5L, NCOR1, TRAFD1, TTC7B

Column: 13046_2025_3323_MOESM1_ESM.pdf-143-Unnamed_0
Genes (12): CRYBG1, CSNK1A1, DCAF10, KLHL21, NDUFAB1, NEBL, PTHLH, RALGAPB, TYMP, WDR45B, ZNF207, ZZEF1

Column: 13046_2025_3323_MOESM1_ESM.pdf-144-Unnamed_0
Genes (12): ADGRG6, CCNL1, CCNT1, CTNNA1, HCFC1R1, LCOR, PKHD1, SLC27A3, TFAP4, TMEM135, USP5, YIPF4

Column: 13046_2025_3323_MOESM1_ESM.pdf-145-Unnamed_0
Genes (12): ADAM17, BIRC6, FN3KRP, LRPPRC, MBOAT7, MYO10, NDRG1, PGRMC1, RAPGEF1, RBM48, TRAK1, ZNF75A

Column: 13046_2025_3323_MOESM1_ESM.pdf-146-Unnamed_0
Genes (12): AGTRAP, AP1B1, ASH1L, B4GALT5, BICDL2, CSNK2A2, DZIP1L, PSEN1, SLC25A10, SORD, TNFAIP1, WASHC4

Column: 13046_2025_3323_MOESM1_ESM.pdf-147-Unnamed_0
Genes (12): BLACAT1, CCN3, GALNT7, HMGB1, LAMTOR3, MBD1, MDK, PARP1, SAMD1, STUB1, TTI1, VCL

Column: 13046_2025_3323_MOESM1_ESM.pdf-148-Unnamed_0
Genes (12): CCNB2, HAS2, LDLRAP1, LZTS3, PLEKHM1, RAB26, RRAS2, SOD1, TADA2B, TMPO, TNFSF15, UBL5

Column: 13046_2025_3323_MOESM1_ESM.pdf-149-Unnamed_0
Genes (12): AZIN1, BRD2, CDK12, CHLSN, DIPK2A, FANCA, HSP90AB1, KCMF1, KIRREL1, PNPO, QSOX2, TSEN15

Column: 13046_2025_3323_MOESM1_ESM.pdf-150-Unnamed_0
Genes (12): KIAA0753, NDUFB2, NME3, PER3, PHYKPL, PLD6, PLEKHM1, PNPLA8, RBL1, RORA, SMOC1, TUBGCP5

Column: 13046_2025_3323_MOESM1_ESM.pdf-151-Unnamed_0
Genes (12): AMIGO2, ANKRD37, BARD1, BIRC5, CLDN15, ERH, NDUFB6, RTN4R, SKIC3, SLC43A2, SLC44A2, SLC6A6

Column: 13046_2025_3323_MOESM1_ESM.pdf-152-Unnamed_0
Genes (12): ADGRF1, ATP6V0A1, CAVIN3, CHCHD10, CTPS1, GPCPD1, PLTP, PRKAA2, RRP1, SPRY2, STK3, VLDLR

Column: 13046_2025_3323_MOESM1_ESM.pdf-153-Unnamed_0
Genes (12): ASAP1, BNIP1, BTAF1, DBT, GOLM1, MET, PAFAH1B1, PRPH, SLC33A2, SLITRK6, SYT1, ZFHX3

Column: 13046_2025_3323_MOESM1_ESM.pdf-154-Unnamed_0
Genes (12): ARHGAP1, BTN3A3, CAPRIN2, EGR2, MRPL28, NEDD9, NIPBL, NUFIP2, RPL22L1, THAP7, TP53BP2, ZRANB1

Column: 13046_2025_3323_MOESM1_ESM.pdf-155-Unnamed_0
Genes (12): ADAT2, AHNAK, DERA, INO80, PLRG1, ROCK1, ROR1, SOS2, SYNPO, TTYH3, ZFP91, ZNF789

Column: 13046_2025_3323_MOESM1_ESM.pdf-156-Unnamed_0
Genes (12): AP3S1, CCDC186, CD99L2, DENND4C, FAF2, GORAB, LRRFIP1, PARD3, PLEKHG3, SLC25A36, SMIM10L1, ZMYM2

Column: 13046_2025_3323_MOESM1_ESM.pdf-157-Unnamed_0
Genes (12): ADISSP, CLIP2, EEPD1, EHD1, EXOSC2, GLIS2, KIF23, KRT7, NDEL1, PCK2, TBC1D16, TCF12

Column: 13046_2025_3323_MOESM1_ESM.pdf-158-Unnamed_0
Genes (12): CTDSP2, CYBC1, DGCR8, ELAPOR1, KANK2, MAN1B1, NIT1, NRP1, PCGF2, PEX26, POLE4, ZWINT

Column: 13046_2025_3323_MOESM1_ESM.pdf-159-Unnamed_0
Genes (12): DECR2, DNAJC18, EIF5A, FAM114A1, HAUS8, HSPE1, LOX, MECP2, PRPF4, SEC62, ZBTB35, ZNF562

Column: 13046_2025_3323_MOESM1_ESM.pdf-160-Unnamed_0
Genes (13): APOL2, CNTN1, CYRIB, DGCR2, EMC10, GABARAP, HSPG2, KLHL2, LSM2, SLC35F2, SUMO3, TCP11L2, UNC45A

Column: 13046_2025_3323_MOESM1_ESM.pdf-161-Unnamed_0
Genes (12): ATP1B3, CCNE2, ETV3, FOXRED2, LIMK2, NPEPPS, PSMD2, SLITRK5, SUPT7L, TBK1, TLCD1, YOD1

Column: 13046_2025_3323_MOESM1_ESM.pdf-162-Unnamed_0
Genes (12): ARHGEF2, DUSP10, FNDC3A, HSPH1, MROH6, MYC, POGK, RSL24D1, SLC31A1, STX6, TMEM97, TRAF7

Column: 13046_2025_3323_MOESM1_ESM.pdf-163-SH3BGRL
Genes (9): C1QBP, CSNK1D, FANCG, GATAD1, HSPBAP1, MON1B, NAGS, RNF26, ZCCHC7

Column: 13046_2025_3323_MOESM1_ESM.pdf-164-Unnamed_0
Genes (12): AP2M1, BTN3A1, DENND5A, GARRE1, LIMK1, LONP1, MRPL51, PDLIM5, SERINC2, SOX9, TAPBP, UCK2

Column: 13046_2025_3323_MOESM1_ESM.pdf-165-Unnamed_0
Genes (12): CDS1, ERCC6L, FANCE, FNDC10, HSP90AA1, MKI67, NDUFAF8, NET1, SCP2, SDC4, SIK3, TRPM7

Column: 13046_2025_3323_MOESM1_ESM.pdf-166-Unnamed_0
Genes (12): ANXA8L1, ELAC2, G6PD, GAB2, GNAI2, H2AZ2, IER2, KMT5C, LRIG3, PAWR, PRR11, SDSL

Column: 13046_2025_3323_MOESM1_ESM.pdf-167-Unnamed_0
Genes (12): CUL4A, FSCN1, HMGN3, IER5, LAMTOR4, MRPS26, NUCB2, PARP14, PLK2, PSMB8, SOX12, TMEM107

Column: 13046_2025_3323_MOESM1_ESM.pdf-168-Unnamed_0
Genes (12): ADIPOR2, CPA4, MAP4K3, PIMREG, RBM26, RPA3, SLC16A9, SMPD4, TAF1A, VARS1, ZMYM5, ZXDB

Column: 13046_2025_3323_MOESM1_ESM.pdf-169-Unnamed_0
Genes (12): AATF, BDP1, COMMD4, DMRTA1, KATNB1, LMF2, LPAR3, MMP24OS, NOD1, PGAM1, PODXL2, SGTB

Column: 13046_2025_3323_MOESM1_ESM.pdf-170-Unnamed_0
Genes (12): ATP6V1E1, BAZ1B, CIAO2A, COX6B1, EIF3A, GTPBP10, SNRPD2, SPAG9, SYNGR2, TIMM8A, TPT1, TSEN54
